Gene lists read by software from the paper's tables and supplementary files (Rummagene). Names were converted to human gene symbols, whatever the organism studied; row order is not kept.

Genes (32): TLR7, FCGR3A, IGF1, ANXA3, BLNK, C4A, CD53, CAMK2B, STING1, ITGB2, CSF3R, TYROBP, CD37, IGFBP6, FCER1G, OTULINL, C1QA, C1QC, LGALS3, ADGRE1, PYCARD, ATF3, CD163, GOLM1, TREM2, ABCA1, PTPRC, CXCL9, FCGR2B, C1QB, CD74, AIF1
Column: 12979_2017_Article_91.nxml--Gene
Caption: set was associated entirely or primarily with changing patterns of microglial gene expression (Table **5**)  Microglial and neuropathic pain-related gene expressionABCA1AIF1ANXA3ATF3BLNKC1QAC1QBC1QCC4ACAMK2BCD163CD37CD53CD74CSF3RCXCL9Egr2EMR1FAM105AFCER1GFCGR2BFCGR3AFCRLSGOLM1IGF1IGFBP6ITGB2LGALS3PTPRCPYCARDTLR7TMEM173TREM2TYROBP

Paper: PMC5390443
